Paper: PMC12165692 (part 5 of 5)
Source: Rummagene, which extracts columns of genes from supplementary tables. Genes are given as human symbols even where the study used another organism, and not in the table's order.

Column: elife-98469-supp2.xlsx-Upregulated_B_subtype_1Rest_pva-Upregulated_genes_in_B_effector_pval_0_05_logFC_1_0_sorted_by-z-Score_Pval_logFC_MALAT1_and_MT_genes_removed
Genes (1989): TYSND1 STK24 MORN2 TNFSF4 DNAJB4 ANXA2R CLIC3 TESPA1 ZNF512B IRAK3 PLAG1 FAM174B WDCP ZNF175 SLC25A19 TBC1D31 H2AC11 GIMAP4 TMOD1 DSTN ANKDD1A PKD2L2 STX11 IRF2BPL CFAP36 H1-3 SYT15 ALG14 MRPS33 SLC49A4 PKD1 RLN2 GALE TCTN2 ENTPD6 GPN3 ATP1B3 CD27 ACACA IL10 IER3IP1 SLC39A14 ATP8A1 ERP27 NEU1 ESAM NEFH LSM14B KDM4B ADAP2 MEAK7 SLC39A4 ALPK2 AKAP5 TIPE2 EIF5AL1 FAM221A GNGT2 COQ3 DNTTIP1 APP FIGNL1 ZNF331 HSPBAP1 IFRD1 STAT4 POLD2 DENND2D SLC1A4 THOC6 TMEM106B SORBS2 ZNF300 DLG3 HSBP1L1 APEX2 DOHH ALDH3A2 FAM120A RPL39L PCNA TMEM43 KDM3B RRM1 MAD2L2 HSPE1 ITIH4 PELI2 CTIF SH2B3 NCOA5 TMEM237 DBR1 RANGAP1 CDKL3 SNAPC2 PXN SLC9A8 SIMC1 ILDR1 TAB1 CDNF NEXN WDR19 GDF11 ZNF322 TPRN CFAP70 MOB3B DVL3 SSTR3 SYNM EHD4 NBPF11 TMEM120A ISG20L2 SPIRE1 SMU1 CFAP418 PJVK NUFIP1 GAA ZNF879 ABITRAM CDC14B HRH2 TOP3B PDE3B EEF2KMT DESI2 ZHX2 GTPBP3 CAMP CTSB BBC3 ASF1A ZNF71 HSPB1 REEP4 FKBP15 C6orf89 YPEL5 TMEM161A NUDT12 GGPS1 SNRNP27 HLA-DQB2 SAMTOR ZNF438 CENPT BLNK TNFRSF4 MZF1 INTS2 SYDE2 EBNA1BP2 PIGP FAM222A TXNRD2 P2RY2 TMEM182 FH ZNF416 PAM ITPR3 CCDC24 PDK3 GBA2 KCTD11 SLC3A2 ERI1 SLC25A32 ZNF784 ARSA C2orf69 SERGEF SIT1 FAM169A ZKSCAN4 ZNF519 RNF144A ZNF853 SPATA20 DEDD DNAJA4 CHRNE APOBEC3F TRIM37 ZNF180 DNAJC5B SPDL1 UTP6 SIN3B MTRF1 PRMT1 H2BC9 FOXRED1 QNG1 DYNLT2 SH2D3A ZDHHC18 RCBTB1 TTPAL IFITM1 MLF1 NANP PLBD1 MRPL15 ETFDH ACTR1A ARHGAP42 MATK CRIPT ACVR1B CPNE3 SETD9 PPP1R12B DNASE1L1 ITM2C TYW1B FAM149B1 EPN2 SESN2 SIGLEC5 PI4K2B QPCTL VPS9D1 TESK1 SMIM20 IL24 ZNF362 ELP3 H2BC21 WASF1 MTRR TM9SF2 MGME1 SDR42E2 DYNC2LI1 GTF2A1 NSUN4 DTX2 B3GAT2 DCAF13 SERTAD1 TDRKH ALDH9A1 KLHL29 TMEM268 MYH3 BHLHE41 KATNIP CFAP68 TMEM132A UBE2S PLAGL1 ADSL NAA30 ZXDC ITPRIP PRICKLE1 H2AC19 FAM13A CDADC1 NUP37 ARFIP1 CCR1 KLHL15 CD72 FHL1 CCSER1 YJEFN3 ASH2L ZNF347 CMC4 DYNC2H1 KLHL6 PIERCE2 DAXX TMEM127 SPATA7 DENND6B ST7 SCOC SOAT1 TENT4B HCCS KDM5B LZTFL1 WRNIP1 TMCO1 ERN1 SBNO2 DORIP1 TMEM191C EMILIN2 GAPVD1 LPIN2 TPCN2 TBX19 DOLPP1 SRF ACSL1 SLCO4A1 TSFM C20orf96 CDKN1C LMLN ALDH4A1 RRP1 ZC4H2 OTUD7B LRRC41 MEGF8 GSTA4 ARMCX5 CNOT10 TRUB1 TCTA PSMF1 HBEGF TMEM109 NEIL2 MID2 DISC1 GATM CASP1 GZMA ORC6 CHST10 SLC25A43 SNX18 GPR146 SRCAP H2AX SLAMF1 CSTF1 CBLN3 SNX15 HEATR6 ZC3H11B DRAM1 RITA1 SLC25A44 FAM216A IRAK1BP1 OPRL1 RNF43 ZNF34 POLR3F SLC7A6 MOB3C TAFA2 EGR1 GYPE KCNQ5 LYL1 RNF40 MARCKSL1 DIPK1A NLRP3 DNASE1L3 ARHGEF35 LGALS8 PECAM1 BMP2K CHST12 CEP128 IKBKE NEB WNT3 IGL GUF1 RGCC RPL22L1 NSA2 ZNF831 CPAP CCDC180 SYTL2 THTPA ARG2 CADM1 MAFK ENO3 CHRNA1 ZNF641 CCHCR1 RUFY3 CSF1 FASTKD4 C14orf119 RAB24 SPRED1 MMD PIGH PLCB3 METTL1 BICDL1 VTA1 ACP2 LPCAT4 TMEM107 EPB41L4A NUDT8 KCNC3 ZNF287 LEKR1 SP2 TESMIN HES1 OBI1 SERTAD2 TADA3 CCDC85A TSNARE1 DNASE2 PLK2 SELPLG CPM BCL2L12 GEMIN6 ZNF670 SLC15A4 DHX33 C5orf22 ZNF649 H6PD NANS AP3M1 XRCC3 RNF121 PCBP4 FKBP14 LRRC61 FIRRM TBC1D2B SLC11A1 NDUFAF8 EXO5 TM7SF2 CITED4 PSMC4 FARP1 CHM EIF2A GPHRA RSPH3 CD69 TRMT6 TTC9 ATMIN PIGW FHOD1 IFIT1 MOB3A LEAP2 INPP5A MFN1 OAS1 CPOX ISG15 FNDC3B CHST14 MAT2A ZKSCAN5 DTX1 SPACA9 LAIR1 PFAS NR2F6 LIG3 MTHFD1L CCDC47 EPHX2 GPX7 HYAL2 ZNF816 ZBTB5 WDPCP ZNF701 ARSB GON7 ERV3-1 HADHA ST6GALNAC3 ARHGAP18 SC5D ROGDI RHOBTB2 NIPSNAP1 EIF5A2 GPD2 SPAG4 EXT2 UTP4 CHAMP1 CTSO MAP3K7 PICK1 INO80C PRCD FBXW9 DHX34 KANSL1L QDPR RPA4 GALNT6 GNPDA1 SPAST SLC17A9 CEP72 NOTCH4 NME1 RBM15B CBY1 VCF2 AHCY CEP15 RCN1 CCDC122 CCL4 PDE6D DMPK CD3G PNMA1 CCDC152 RND1 FANCB SCRN2 SLX4 MFSD6 MAP2K5 H4C5 H2BC5 OCIAD2 RGS7 PNPT1 GAR1 PLGLB1 HLA-DQA1 HSPA6 RELT ZNF486 PACC1 MFAP1 HMGXB4 PLRG1 ABCA6 TIGD3 MEST PGPEP1 TEF FRMD4B DUSP2 FUCA1 C1QTNF3 ISOC1 RNLS RRAS2 SLC25A14 CEP83 DUSP6 NKX3-1 RUSF1 PILRA B4GAT1 THOP1 H2AC8 NPC2 PAPOLG PSMD14 FKBP4 HSPA2 HMGN5 SENP2 ZNF566 WDR27 ZBED3 CROT PIK3R4 FAM229B KCTD3 ADCK5 TMEM116 HACL2 DLAT YIPF1 LIN7C CD1A FBXO48 WDR24 RALGPS1 RAB11FIP5 SMUG1 RBM14-RBM4 OXCT2 CACYBP ABI3 PLCH2 PPIP5K1 EEF1AKMT4 MAP7D3 FGF11 CDYL2 TFB2M ARHGAP26 POP5 SH3BP1 NAP1L3 ORMDL3 ITPRIPL2 GSTM2 DUSP3 PLD4 SAMD4A PNPO IQCE PLA2G12A SDHAF3 PPP2R1B CHCHD4 PPP1R8 DKK1 ECT2 RAB13 MFSD2A MRPL53 TIMM8A NTNG1 HSP90AA1 CHST7 COX4I2 NUDT14 FAM131A FRMD4A TLCD3A EEF1AKMT1 CD59 TP53RK WDR17 STK33 NAALADL1 GNB4 SLC37A3 MDH2 PLXNA1 RILP ID1 ATG4C ABCD4 PELO USO1 ARMCX4 TYROBP CBR1 CRACR2A DLL3 BCKDHB GPRC5C DDX31 NOTCH2 DPP3 PIGQ MANEAL GDPGP1 ZNF574 MOCS3 H2AC16 TJAP1 ARV1 FKBPL CDK2 RBM47 LY9 SPEF2 PSEN1 SIDT1 PKHD1L1 ZNF621 ZNF589 PDE4DIP CDC50A SMAD7 EHBP1 NPHP1 TM2D2 DLL1 SLC35A4 NXT1 H4C2 CD22 ZNF609 RBKS POMT2 SOBP ATAT1 SWI5 CHRNB1 TNFAIP2 SYNGR1 PFKFB2 ETS2 ZNF813 METTL22 ZNF527 PADI4 LILRB3 FGFBP3 POLR3G POLD4 CASTOR1 FAAH ABCD1 KRTCAP3 KAZN ZCCHC9 DSTYK FTO LRP2BP NUP98 NPIPA1 IPO4 EOLA2 TGFB2 POT1 CRYM SHF RNASEH2A TULP3 LPCAT1 AKAP1 DPH3 PIP4P2 RGS2 H2BC12 CHML MTBP CEACAM1 MED29 UBR7 ATG9B SLC25A11 EGR3 FCER2 ANKRD6 ZNF773 COG6 CD38 BBS4 FGF9 MCM8 CKS2 GMPPA MFSD1 ZNF554 UBXN8 SFXN2 MESP1 ZNF302 PITPNM2 ZNF66 SLC26A11 TNFRSF10D DDR1 ERRFI1 CCL22 ACTR3B CCDC15 LGMN WDR45 MGAT1 PDIA5 RGS16 DTWD1 CR1 CHD1L SPINT1 SPCS2 PCED1A VWA5A FAM78A MTMR2 SEC61A2 CEBPA CS AKIP1 CTH ALDH2 NAGK RIMKLB TATDN2 ZCCHC3 ZNF212 CTTNBP2NL DNAJC18 ZNF845 DET1 ZNF619 FPGT RGPD2 PGM3 DEGS2 CRELD1 CAMKK2 RPP14 VSTM4 BAG3 SEMA7A VPS72 MRPS21 DCXR ALDH1B1 ZNF75D SAMM50 SLC29A2 CCP110 CAPS PPT1 DDX49 MAFF STX6 ZNF429 RAB3A SKIL GIN1 CNBD2 PPP1R37 SLC25A33 STYXL1 CAPRIN1 H2BC11 ZNF668 SLC37A2 GPR35 RFXAP TMEM231 NF2 YARS2 RHOBTB1 DENND1A EME2 MZB1 GSKIP IFITM3 NDUFA3 NOLC1 NOL6 GGH PIP5KL1 ENDOG EPS8 IFT38 ATF6 APOE HACE1 LAMA5 ZNF165 MAP6 PNP HNRNPAB NCF2 SLC35C1 ZNF226 SEC31B EIF2B3 DEXI CCPG1 BEND7 TRIM41 HSPD1 SLC39A6 EBLN2 LIN9 PXMP4 NEDD9 ZNF440 SMTN KDELR1 MYT1 ATAD3A ZNF691 RPA2 LACC1 GLMP GRHL1 TFAP4 KCNK1 SNRPD3 SLC9A3 LETM2 LBHD1 CCDC134 ERMAP DOCK9 PHACTR2 NDUFAF4 DKC1 DHX35 POM121 GNA13 SMYD2 CCNB1 ESYT2 KCNC4 LYSET SPATA24 FARSA CD180 ARL3 LLGL2 PLCE1 SNX30 CFAP54 RBM27 ZNF140 CSTPP1 SDK2 PPP1R3F CCND2 ETV5 TMEM53 CISD1 FGF7 PRIM2 NR4A1 DGAT2 FXR2 BRD3OS CLYBL AASS ELP6 PLEKHF1 PUS3 ZNF197 CRB3 NBEAL2 PJA1 HERC3 SLC27A3 HYI SLC38A11 CDKN2C YIPF2 RNF34 RASL11A PRADC1 FAM50B PRSS21 PCBP3 DFFB PLEKHA2 NFU1 RAB40B ACO1 KIF13A BICRA PPP2CB ZNF84 PNPLA7 ATAD3B LRRC37A3 IER2 ZSCAN5A PRELID2 TOMM34 RMI1 SARS2 TRMT1 RAB33B EOGT ARHGAP44 STK11 PRAM1 OTUD3 CPQ ZNF222 NF1 USP32 IFI44L IARS1 ATF1 PRMT6 TADA2A JADE3 FGF22 IER5L MIOS ANKS1A SLC26A2 AARSD1 LACTB2 RIMOC1 PALB2 GALNT11 H3C1 CYFIP1 TDP1 ZNF711 FOSB TRMT10B CENPM TNFSF9 EIF4A3 P2RX1 NABP1 GARIN2 SUGP1 RASGRF1 APBB3 DMWD WDR59 PGBD2 LRPPRC ADAMDEC1 CETN2 PDE8A LMOD3 EBAG9 AGO4 INTS3 AK3 ZNF837 DRG2 CCDC120 ENOSF1 SMYD5 KRABD4 CCS FOLR2 USP20 ABL2 TWSG1 INTS9 REPS1 FGFR1 EVA1C BST2 SLC9B1 NSUN5 GADD45B TRIQK LSR THAP2 DCLRE1B PTGER4 NDST2 NUCB2 NUMBL CD99L2 H1-2 CPD PRICKLE3 RRN3 SVIL NFE2L3 KCTD6 FKBP2 TMEM102 CSTF2 FKBP11 FAM43A SKIC2 THOC7 KLHDC7B URM1 GPCPD1 CRAT MAF ZAP70 METRN ICAM1 HSPH1 ACVR1 P2RX7 OTULINL MTERF2 PVRIG SAP130 KAT2B ZFHX3 SGK3 IL18 ADA2 FAM234A RASA1 SLC45A3 IGSF22 MEMO1 SEC16A POLR1E TMEM42 TUBB4A TBXAS1 ZNF442 PSAT1 ARL11 GCNT1 TMEM39A PRRG2 PER2 SLC43A2 FAM171A2 RIOX1 LMAN2L JMY BEND3 B3GALNT1 ITGAL CES2 RNF11 WDR41 PRCP KCTD9 AP4M1 TGIF2 ABAT ECHS1 ELAC2 CRIP3 KLHL11 ABCA5 MTA3 MORF4L2 ANGPTL1 DGCR2 FCSK GALNT7 C1orf198 CYB5R2 SMIM1 LRRC42 ADHFE1 NR4A2 TRAPPC5 NRARP TRAPPC4 BRAT1 STAG3 RPS6KA2 RRAGD CHSY1 IPMK TIMM8B ZKSCAN2 LRRC37A COA6 PABIR1 PTTG1IP RYR1 MLEC CENPP EIF2S1 GLRA3 BEX5 ZNF215 ANKRD39 DFFA ZC3H6 ZNF316 SFMBT2 CTSF GRAMD2B SHC1 MTX2 STT3A GOLPH3 COL4A3 AGTPBP1 CEP57L1 DECR2 PKNOX1 SPATS2L GNS ABHD6 BBS10 PTPN23 HSP90AB1 IPO11 SERHL2 IL18BP CCT5 CHMP5 ERAL1 MMAA TMEM170B APOO DTX4 GGCT ESR2 ZMAT5 ZNF615 RMND5B C1orf159 PKIA IL2RB WBP1 ADRB2 MSN C2orf42 RPGRIP1L RALB REEP3 FOS MRPL50 ZNF565 ARMC6 CSRNP1 CDPF1 ZNF410 IFI30 HACD3 WNT10A BRMS1L ALDOC SLC25A35 TYK2 ZNF124 H2AC14 PTPN7 RNF122 MYC GOLGA5 MAPK10 HDHD5 ZNF282 TPST1 HSPA1A ELMOD3 AREG PHLDA1 WNT2B MAP3K13 BFSP2 CREB5 GEM ENKD1 SFR1 UGT8 C1GALT1C1 DUSP23 C5orf15 ARHGEF6 ATP1A3 PRUNE1 FRRS1 FN3KRP RNF146 EOLA1 HSPA13 PSMD10 EMSY EGLN2 GATAD2B ZMYM1 LILRA4 NHP2 ARL14 IL15 LIPA ANGPT2 H4C8 KDM1B SLC5A6 FANCI NUDT9 SRD5A1 TIMM23 GBP5 SLAMF6 DNAJC14 SIRAL1 GRPEL2 ZFP28 DNAJC13 CMPK2 SIAH2 FAM53C POC1B BRD8 TPCN1 BAP1 ZNF623 POLB NFATC1 NRBP2 ECHDC3 ETFA CASP9 TIGIT PCDHGA12 MIF IFT54 ACOX1 CCNQ WDR89 OGFOD1 PGM1 RMP64 POLR1G NBPF9 FYB1 PHKG2 ABRACL SIRPB1 FAHD1 ZBTB25 SYT17 CFAP20 BTRC DDIT4 INIP SLC29A1 LYPD6B TLR10 WASHC3 MKS1 GINS4 MPLKIP SCN1B CKB NCKAP5L CASP6 STIP1 CD300A GBA1 SPAG16 DRC8 SV2C COQ7 KLHL14 NFE2L1 DTD2 ANKEF1 IGFLR1 MIER2 TPRKB LRRC34 JMJD4 LTA WNK3 FUOM TMX1 DPH2 TRIM69 ZNF470 SERPINH1 H2AC4 VCP ZNF582 ID3 ZFYVE1 EPS8L2 VPREB3 BPHL ATG101 TPK1 HAVCR2 CFAP119 TMEM216 HS6ST1 SPATA1 BYSL MAPK8IP1 LAGE3 PKD2 BSPRY LSMEM1 FEM1A RBM12B RIOK2 KLHDC10 FUT4 ABCC1 PTP4A3 PPP1R2C NADK TLR6 OXSR1 ZNF618 MB21D2 SLC39A9 SPATA2L EVI2A INVS RETN RAD50 ANKRD42 ZBTB39 ODAD3 RNF214 TOLLIP SEPSECS TRPV3 TENT5C JUNB COL1A1 DMAC2 ZNF608 NEK5 GCC1 TRIM21 MRRF MYO1E BET1 INKA1 AGMAT SLC19A2 CRTC1 POU5F2 SLC44A1 NKIRAS1 RETSAT SIRPA NCAPD3 RPA3 INTS15 SOX7 DONSON FAH TMLHE SPACA6 LINS1 LILRA5 DHCR7 HES4 MIDN HS3ST1 CCDC138 UBE2O P4HA2 PTPDC1 TBC1D2 MNAT1 SKP2 H3-5 PANO1 RXRA SMIM8 SYNRG HOXC4 SOX11 NAF1 SYNGAP1 RGL4 LRRC69 ZSCAN2 BCAS2 SPART CENPW DGKG IFIT3 ARHGAP32 DSE COX15 CHI3L2 ZNF669 IL6 SLF1 GEMIN5 LDLRAD4 PRAG1 DOK3 MTERF3 ACBD4 NGFR ADGRE2 ARL6IP6 NAB2 NUGGC TMEM9 ELAC1 ZNF343 ZNF532 ARRDC5 THAP5 ROM1 CR2 NLRP2 KHDRBS3 NOD2 RSAD2 IGIP MATN1 ACTA2 POLE3 GLE1 RBM10 PPIF MYL5 PIP5K1B POLG2 SNN KLK1 RGS1 PIGV ZNF433 SLC25A38 DUSP19 GMPR2 SLC16A1 TMEM255B GEMIN4 BCKDHA PHB1 KLHL12 STX12 BCL2A1 FBLN2 GATD1 RAD52 TTC9C IFT46 MARVELD2 POLR1A TCAP NAT1 RARS1 H4C3 AKAP7 ALPL ZNF8 SLC16A4 HSPA1L SNAPC1 MTFP1 TRMT112 MYPOP PRDX4 AHCYL1 ZSWIM4 DSEL RSKR SYCP3 AHSA1 SNX24 WDR90 MAP3K4 SIRT3 HIP1 RAB32 DUSP10 CAMKK1 NFYA GALNTL6 APOOL C2orf76 THAP1 TRAF6 FBXL22 RAB10 ADCK1 ZNF696 C2CD2 TNF DIRAS1 CDKL5 AGPAT2 ZNF771 ENG EREG HEATR3 MIS18A WDR44 SNX12 MGMT POC5 MED12 LYSMD2 PIK3CG PALD1 CBX8 RFWD3 CDK3 ATP10D RPE RHOB CD5 ANKRD37 NEK1 PPM1D C14orf93 SGPP2 EXOC2 ATP13A3 TPD52 PTRH2 PEX5 DLGAP3 ISY1 PDZD11 IL1A USP27X MSANTD3 C2orf15 CEP70 TAF5 ACSS2 FAM110A ZBTB4 TMEM177 MACC1 MANEA TXNDC11 ZFYVE21 FAAP100 RNASEL HIBCH WDHD1 MYO1D TUSC1 DPY19L1 ZFP36 ZNF473 PLA2G4C RFESD TMEM223 FANCA CERS6 ATP6V0E1 RADX SIK1 PTRH1 SMIM14 NUP205 ESR1 MTURN CD68 KCNJ3 ZNF382 FCRL4 RPS6KA6 RAP1GDS1 ZNF428 BMF SGPP1 BID H2BC18 ACADS ACTMAP NLN HSCB GDE1 UMAD1 ZNF280B RAVER2 GSPT1 FOXD1 JSRP1 TCEANC APOBEC3G H2AC15 ZNF280C TRIM39 TOB2 HADH RAI1 ANGPTL6 ABHD3 AFG2A SCAF1 HBB WDR45B ITM2A RIC8B LYAR TLR2 GPR183 RPP25 BORCS8 UBE2E1 PYGO2 ERMP1 RABIF EARS2 ENDOV SMARCAL1 PRKCA GATA3 MYBL1 CCDC107 CDK16 ZNF414 EXOSC2 SAYSD1 GM2A FAM89A TMEM201 PXMP2 CBX1 SLC19A1 GTF2E1 LY86 ACTN1 KRABD3 FECH OAT PPP1R16A GPR65 SHPK ECSIT CAMSAP1 YRDC BIVM SLC2A3 CALHM2 TSPAN10 ATXN7L2 HK2 RARG E4F1 POLM CCL3L1 HECW2 TIGAR PSEN2 KDM6B ST7L PIGF HAAO EAF1 ALOX5AP TMEM184B FN3K SLC25A29 CEP290 GBP1 FCRLB PEDS1 AUTS2 IMMT TMEM192 IFI27L1 ID2 CLDN23 PCLO SKAP1 STIMATE ATIC ZBTB22 SRP68 HAUS5 CD14 MITD1 IER5 GPATCH3 PAQR3 C1RL ZNF625 ENTPD1 LRP1 BLOC1S3 ABCB9 NPIPB11 PAX5 ZNF19 LCK BBS7 GATAD2A TGM2 TREM1 ZNF100 NIT1 ZNF485 ARSG TFIP11 GOLPH3L ACY1 PSKH1 SERPINE2 PPIL1 PLK1 HDHD2 PRKAB2 HRAS MTA1 LDOC1 MGLL TFE3 ZNF444 RAVER1 SAC3D1 SLC35A5 PELI3 ZC3H12A AQP3 KCTD12 CCL3 APPL2 RETREG1 NOC4L LAPTM4B HSPA1B ZFAND2B CORO2A RAB39A ZMYND19 C11orf21 NDUFAF2 DLG2 NOPCHAP1 FAM241B MAST4 FADD TSHZ1 CSRNP2 DPY19L4 SLC4A8 FBXO8 FBXL14 TESK2 NELFE CAB39L PTPRG RNF130 SPIDR ZC3H3 ZMAT1 MBLAC1 RUNX1 SLC38A7 CDC7 SLC7A7 ZNF502 SLC4A7 ELMO2 ALG8 MAN2B1 MCCC1 PAK1IP1 LAT2 C2orf68 PUM3 ANAPC1 ZER1 MACO1 ABHD5 NAT14 ZBTB6 ZNF692 SIGLEC14 PTPRK AZIN1 MALSU1 POFUT4 C17orf107 PAQR8 LKAAEAR1 DHX58 KCTD17 SLC17A5 HIC1 NMNAT3 GPT2 PYCR1 GPD1L CD83 SYS1 TUT1 CCL5 INSR NDUFAF1 TMEM87B TMEM163 TAF1A DCAF5 CD163 HSD17B4 ALDH6A1 SLC39A1 OAS3 LSG1 POLE RHEBL1 PON2 CC2D1B CCDC88A PALS1 DDX27 CREG1 GLCCI1 CHL1 PSME3IP1 UQCC1 SNRNP40 KLF12 SUPT3H INTS8 AFG2B APOL1 CALD1 BAIAP2 NFKBIL1 CLSTN3 SPAG5 MUS81 MYO7B TRIM27 CZIB PHF13 MFAP3 PARP3 IL21R HMBS AEBP1 RCE1 SCCPDH HARBI1 TRIM32 CHAC2 TMED7 ZDHHC9 TMEM64 CERK COPG2 PTGER2 PTPRN2 HES6 CHTF18 MT1F PDLIM7 SLC25A51 H4C1 TAF12 LRFN3 ATG2A SUV39H1 MYNN FYN TTYH3 H2AC6 LRRC4 POLA1 ELP4 ZNF584 FYCO1 TMEM168 TBCCD1 RAD54L2 ATF3 WHRN TMEM60 HHAT GADD45G FSD1L POLD1 ZNF703 P3H4 ACAD9 RNF14 IFT172 PTGES2 ZNF700 BAMBI AGL DNAJB1 SURF6 CFAP298 H2AC12 NAA60 RUNX3 FFAR1 CCDC90B TMEM120B RAC2 GBP3 MCTP2 CEP76 TANC2 ATL2 PGM2 ZDHHC2 SNAPIN ZNF324B NBPF1 BAG2 SASH3 MRPL12 EXOSC3 CIB2 LINGO3 GFM1 SLC2A6 ARF3 LTC4S XKR6 H2BC15 SLC27A5 OTUD1

Column: elife-98469-supp2.xlsx-Upregulated_B_subtype_1Rest_pva-Unnamed_12
Genes (5): SMCHD1 S100A4 TXNIP AHNAK TLE5
